Gene lists read by software from the paper's tables and supplementary files (Rummagene). Names were converted to human gene symbols, whatever the organism studied; row order is not kept.

Genes (8): ACTB ATP6V0C ATP6V1B2 ATP6V1G1 CA9 HMBS IL6 TNF
Column: fcell-09-678532.nxml--Gene
Caption: a web-based assay design software (ProbeFinder, 1). Primer sequences and probes are listed in **Table 2**  Probe and primersACTBHMBSCA9ATP6V1B2ATP6V0CATP6V1G1M-CSFTNFIL-6IL-8/CXCL8

Paper: PMC8194084
